Gene lists read by software from the paper's tables and supplementary files (Rummagene). Names were converted to human gene symbols, whatever the organism studied; row order is not kept.

Genes (5): TP53, ALK, ERBB2, RB1, KRAS
Column: fonc-08-00306.nxml--Gene
Caption: analysis of the primary tumor identified five tumor-specific mutations, including an activating KRAS mutation (p.Gly**1**)  Somatic mutations identified in the primary tumor, metastasis and plasmaKRASTP53RB1ALKERBB2

Paper: PMC6095987
